Paper: PMC12689323
Source: Rummagene, which extracts columns of genes from supplementary tables. Genes are given as human symbols even where the study used another organism, and not in the table's order.

Column: fendo-16-1722623.nxml-Table_1-Cell_type
Genes (27): AMY2A AP2A2 ARF3 ATP1A1 ATP5F1A COPA DNM1L ERGIC1 GET3 GPX1 HSPA5 MAP3K4 MAP3K5 NSF PGAP1 RAB18 RAB27A RAB3GAP1 RAB7A SEC61A1 SOD1 SPAG9 STX5 STXBP1 SYTL4 TMED10 VAMP2
